Paper: PMC9221123
Gene lists read by software from the paper's tables and supplementary files (Rummagene). Names were converted to human gene symbols, whatever the organism studied; row order is not kept.

Column: cancers-14-02855.nxml--Interactors
Genes (15): TP53, MDM2, STAT3, ZNF518B, CDYL, RUNX2, TBX2, ZNF644, MYC, EZH2, RUNX3, WIZ, NKX3-1, FOXO1, CDYL2
